Paper: PMC10174517
Gene lists read by software from the paper's tables and supplementary files (Rummagene). Names were converted to human gene symbols, whatever the organism studied; row order is not kept.

Column: ppat.1011371.s003.xls-S2_Fig-Relative_expression_levels_of_mRNA
Caption: Excel spreadsheet containing, in separate sheets, the numerical data and statistical analysis for Figure panels 1A, 1B, 1C, 1E, 2A, 2B, 2C, 2D, 2E, 2F, 3B, 3D, 3E, 3G, 4A, 4B, 4C, 4D, 4E, 4F, 4G, 4H, 4I, 4J, 4K, 4L, 5A, 4B, 5C, 5E, 5F, 5G, 5H, 5I, 5J, 5K, 5L, 6D, 6E, 6F, 6G, 7B, 7C, 7E, 7F, 7G, 7H, 7I, 7J, 7K, 7L, 7M, 7N, 7O, 7P, 7Q, S1A, S1B, S1D, and S2.(XLS)  Click here for additional data file
Genes (5): HK2 PFKM PGK1 PKM SOD2
